Paper: PMC6712035
Gene lists read by software from the paper's tables and supplementary files (Rummagene). Names were converted to human gene symbols, whatever the organism studied; row order is not kept.

Column: 41598_2019_48741_MOESM2_ESM.xlsx-a_CEMiTool-Gene_ID
Caption: Table S1
Genes (117): ACTA2, AGO2, ARFGAP3, ARHGEF10, ARL5B, ASB13, ATP13A3, B4GALT5, BATF, CCDC6, CCL20, CCL3, CCL3L1, CCL3L3, CCL4L1, CCL4L2, CCND3, CCNL1, CD83, CFAP44, CHMP1B, COL9A2, CSF2, CTNNB1, CXCL1, CXCL8, CXXC5, CYB5D1, DNAAF1, DSE, DUSP2, DUSP5, EHD1, EREG, ERN1, ETV3, FCMR, FOSB, FRAT2, FZD2, GCLM, GEM, GIMAP8, GNA13, GNG2, GPR132, HDHD5, HES4, HNRNPC, IL19, IL1A, IL1B, IL24, IL6, IMP3, IRAK2, KANK1, KLF6, KRT17, LAIR2, LILRA5, LYL1, LYPD3, MAFF, MAMLD1, MAP2K3, MAP3K20, MIS18BP1, MMP10, MN1, MYO18A, NABP1, NCR3LG1, NEU4, NFKB1, NHLRC3, PDGFB, PELI1, PHLDA1, PHLDB1, PIGA, PIM3, PPIL3, PPP1R15A, PRAM1, PTGER2, PTGS2, RASSF7, RGS1, SELENOK, SERPINB9, SGPP2, SLAMF8, SLC16A6, SLC22A4, SLC39A11, SLC44A2, SLC7A5, SLF2, SLITRK4, SNX30, STEAP4, STX11, SUOX, TENT5A, TJP2, TLR2, TNF, TNFAIP3, TNFAIP8, TNIP3, TP53INP2, TPM2, TRAF1, UBAC1, WTAP, ZC3H12A

Column: 41598_2019_48741_MOESM2_ESM.xlsx-e_USR_DEGs_Z_or_0_p_0_01-Upstream_Regulator
Caption: Table S1
Genes (294): AEBP1, AHR, AR, ARNT, ASXL1, ATF2, ATF3, ATF4, ATF6, BCL6, BRCA1, BRD7, CALR, CBX5, CCND1, CDX2, CEBPA, CEBPB, CEBPD, CEBPE, CIITA, CREB1, CREB3, CREB3L1, CREBBP, CREM, CTBP1, CTNNB1, CYLD, DDIT3, DNAJB6, DNMT1, DNMT3A, DNMT3B, DTX1, E2F1, E2F3, EBF1, ECSIT, EGR1, EGR2, EHF, ELK1, EP300, EPAS1, ERG, ESR1, ESR2, ESRRA, ESRRG, ETS1, ETS2, ETV4, ETV5, EZH2, FBXW7, FLI1, FOS, FOSB, FOSL1, FOSL2, FOXA1, FOXA2, FOXL2, FOXM1, FOXO1, FOXO3, FOXO4, FOXP3, GABPA, GABPB1, GATA1, GATA2, GATA3, GATA4, GATA6, GFI1, GLI1, GLI2, GLIS2, GPS2, HDAC1, HDAC2, HDAC3, HDAC6, HEXIM1, HIC1, HIF1A, HIPK2, HMGA1, HNF1B, HNRNPK, HOXA10, HOXA3, HOXA9, HOXC6, HOXC8, HOXD10, HOXD3, HSF1, HTT, ID1, ID2, ID3, IFI16, IGF2BP1, IKZF1, IKZF3, IRF1, IRF2, IRF3, IRF4, IRF5, IRF6, IRF7, IRF8, IRF9, JUN, JUNB, JUND, KDM1A, KDM5B, KEAP1, KLF13, KLF15, KLF2, KLF3, KLF4, KLF5, KLF6, MAX, MDM2, MED1, MED13, MEF2C, MITF, MRTFA, MRTFB, MSX2, MTA1, MTA3, MTDH, MTPN, MYB, MYBL2, MYC, MYCN, MYOCD, MYOD1, MYOG, MYT1, NAB2, NCOA1, NCOA2, NCOA3, NCOR1, NDN, NFATC1, NFATC2, NFE2L2, NFKB1, NFKB2, NFKBIA, NFKBIB, NFYA, NFYB, NKX2-1, NKX2-3, NOTCH1, NOTCH3, NR0B1, NR0B2, NR1D1, NR1H2, NR1H3, NR1H4, NR1I2, NR1I3, NR2C2, NR3C1, NR3C2, NR4A1, NR4A3, NR5A2, NR6A1, NRIP1, NUPR1, PARP1, PARP9, PAX3, PAX5, PAX6, PAX7, PBX1, PDX1, PGR, PHB1, PITX2, PML, POU2AF1, POU2F2, PPARA, PPARD, PPARG, PPARGC1A, PRDM1, PRKCB, RARA, RARB, RB1, RBPJ, REL, RELA, RELB, RORA, RORC, RUNX1, RUNX2, RUNX3, RXRA, SATB1, SCX, SIN3A, SIRT1, SIRT2, SIRT6, SMAD1, SMAD2, SMAD3, SMAD4, SMAD7, SMARCA2, SMARCA4, SMARCB1, SMARCE1, SNAI1, SNAI2, SOX11, SOX2, SOX3, SOX4, SOX9, SP1, SP3, SPDEF, SPI1, SPIB, SQSTM1, SRA1, SREBF1, SREBF2, SRF, STAT1, STAT2, STAT3, STAT4, STAT5A, STAT6, TAF4B, TAL1, TBX2, TCF3, TCF4, TCF7, TCF7L1, TCF7L2, TCL1A, TFAP2A, TFAP2C, THRA, THRB, TP53, TP63, TP73, TRIM24, TSC22D3, TWIST1, USF1, UXT, VDR, VHL, WT1, WWC1, WWTR1, XBP1, YAP1, YBX1, YY1, ZBTB16, ZBTB17, ZEB1, ZEB2, ZFP36, ZNF382

Column: 41598_2019_48741_MOESM2_ESM.xlsx-f_USR_UP_DEGs_Z_or_0_p_0_01-Upstream_Regulator
Caption: Table S1
Genes (119): AHR, AR, ARNT, ATF6, BCL6, CEBPA, CEBPB, CEBPD, CEBPE, CREB1, CREBBP, CREM, CTNNB1, DDIT3, EBF1, ECSIT, EGR1, EPAS1, ESR1, ESR2, ESRRG, FOS, FOSL1, FOXA2, FOXL2, FOXO1, FOXO3, FOXO4, GATA1, GATA2, GATA3, GATA4, GATA6, HIF1A, HMGA1, HNF4A, HOXA3, HOXD10, HTT, ID1, ID3, IFI16, IRF1, IRF2, IRF3, IRF4, IRF5, IRF6, IRF7, IRF8, IRF9, JUN, KLF2, KLF3, KLF4, MED1, MRTFA, MRTFB, MTPN, MYC, NFATC2, NFE2L2, NFKB1, NFKBIA, NKX2-3, NOTCH1, NR0B1, NR1D1, NR1H2, NR1H3, NR1H4, NR1I2, NR1I3, NR3C1, NR5A1, NR5A2, PARP1, PGR, POU2AF1, POU2F2, PPARA, PPARG, PPARGC1A, PPARGC1B, PRDM1, REL, RELA, RELB, RORA, RUNX1, RXRA, SIRT1, SIRT2, SMAD3, SMARCA4, SMARCB1, SNAI1, SP1, SP3, SPI1, SPIB, SREBF1, SREBF2, STAT1, STAT2, STAT3, STAT4, STAT5A, STAT6, TCF3, TCL1A, TFAP2C, TP53, TP63, TP73, TRIM24, TWIST1, WT1, XBP1

Column: 41598_2019_48741_MOESM2_ESM.xlsx-h_Core_Enriched_Genes_Fig_6-PROBE
Caption: Table S1
Genes (70): ABCC3, ABTB2, ADAM8, ADGRE1, AHR, ALDH1L1, ALDOC, ALOX15, ANKRD50, AQP9, ARHGAP24, BMPR1A, C1RL, CADPS2, CASP4, CAV1, CCND3, CD300LD, CKB, COL18A1, CXCL13, DOCK4, ELOVL6, EPB41L3, EPHA4, FCGR1A, FDFT1, FGL2, FKBP14, GALNS, GPR35, GSTM2, HTRA3, IL13RA1, IL18BP, IRF2BPL, LAMC1, LCN2, LDLR, LSR, MAGED1, MAN2A1, MCEMP1, ME1, MILR1, NAPRT, PIM1, PLS3, PLXDC2, PRSS35, PTGIS, RAB27A, ROBO2, S100A8, SELP, SEMA3C, SERPINB2, SLFN12, SLPI, SMIM3, SOCS3, TCF7L2, TGM1, THBS1, TPST1, TRAF3IP2, TSPAN13, VCAN, ZC3H12D, ZFP36L1

Column: 41598_2019_48741_MOESM2_ESM.xlsx-h_Core_Enriched_Genes_Fig_6-PROBE_1
Caption: Table S1
Genes (189): ACSS1, ACVRL1, ADAMTS10, ADAP2, ANGPTL2, ANKRD12, ANLN, APBA1, ARHGAP19, ARMC2, ASAP2, ASPM, ATAD2, ATOSA, ATP1A3, ATP6V0A1, ATP6V0D2, ATP8B4, AXL, BCAM, BLVRA, BUB1, BUB1B, CACNA1A, CARD10, CCDC88A, CCDC88C, CCNA2, CCNB2, CD28, CD74, CDC37L1, CDC7, CDCA3, CDCA8, CDK1, CDK18, CDK6, CENPE, CENPF, CEP290, CLEC10A, CNTRL, CREG2, CRYAB, CTSK, DCBLD2, DENND2A, DLGAP5, DNA2, EGR1, EGR2, EPHX1, ERCC6, ERMARD, EVL, FANCD2, FBN1, FNIP2, FSTL1, GALNT7, GAS2L3, GPR141, GPSM2, GSN, HAL, HAUS8, HMMR, HPGD, HSPB7, IKBKE, INPP4A, INPPL1, IPO13, IQGAP2, KCNJ2, KCNN4, KCNQ3, KIF11, KIF15, KIF18B, KIF20B, KNSTRN, LONRF3, LPIN1, LRRC20, LTC4S, LY9, LYST, MACC1, MAMDC2, MAP4K1, MARVELD1, MCF2L, MCOLN2, MDN1, MFSD12, MKI67, MMP2, MRAS, MTSS1, NASP, NCAPG, NEIL3, NFKBIZ, NHERF2, NINL, NOL8, NPC1, NR1H3, NR2F6, NRP2, NUSAP1, NXPE4, OTULINL, PALLD, PAOX, PAPSS2, PARPBP, PDGFB, PGM2L1, PHF20L1, PHLDA3, PHTF2, PKP4, PLAU, PLEKHO1, PLK2, PLXND1, POLQ, PPARG, PPBP, PRC1, PRKCH, PRR11, PSAT1, PTAFR, PTPRA, PTPRS, RAD51, RANBP10, RASA4, RASGEF1A, RASGEF1B, RELL1, REM1, RILPL2, RIN2, ROCK2, RORA, RRAGD, RUFY3, RYR1, SAMD4A, SEMA6D, SLC16A10, SLC25A25, SLC26A11, SLC29A1, SLC36A2, SLC38A6, SLC9A4, SMC2, SMC4, SNX25, SNX27, SNX30, SNX7, SPP1, ST6GAL1, STAC2, SULF2, TENM4, TFRC, TIMP3, TMC3, TMC8, TMSB10, TNS1, TNS3, TOP2A, TPX2, TRIM36, TRIM59, UBE2C, VAT1, WWP1, ZBTB18, ZMIZ1

Column: 41598_2019_48741_MOESM2_ESM.xlsx-h_Core_Enriched_Genes_Fig_6-PROBE_2
Caption: Table S1
Genes (259): ABCC3, ABTB2, ACSS1, ACVRL1, ADAM8, ADAMTS10, ADAP2, ADGRE1, AHR, ALDH1L1, ALDOC, ALOX15, ANGPTL2, ANKRD12, ANKRD50, ANLN, APBA1, AQP9, ARHGAP19, ARHGAP24, ARMC2, ASAP2, ASPM, ATAD2, ATOSA, ATP1A3, ATP6V0A1, ATP6V0D2, ATP8B4, AXL, BCAM, BLVRA, BMPR1A, BUB1, BUB1B, C1RL, CACNA1A, CADPS2, CARD10, CASP4, CAV1, CCDC88A, CCDC88C, CCNA2, CCNB2, CCND3, CD28, CD300LD, CD74, CDC37L1, CDC7, CDCA3, CDCA8, CDK1, CDK18, CDK6, CENPE, CENPF, CEP290, CKB, CLEC10A, CNTRL, COL18A1, CREG2, CRYAB, CTSK, CXCL13, DCBLD2, DENND2A, DLGAP5, DNA2, DOCK4, EGR1, EGR2, ELOVL6, EPB41L3, EPHA4, EPHX1, ERCC6, ERMARD, EVL, FANCD2, FBN1, FCGR1A, FDFT1, FGL2, FKBP14, FNIP2, FSTL1, GALNS, GALNT7, GAS2L3, GPR141, GPR35, GPSM2, GSN, GSTM2, HAL, HAUS8, HMMR, HPGD, HSPB7, HTRA3, IKBKE, IL13RA1, IL18BP, INPP4A, INPPL1, IPO13, IQGAP2, IRF2BPL, KCNJ2, KCNN4, KCNQ3, KIF11, KIF15, KIF18B, KIF20B, KNSTRN, LAMC1, LCN2, LDLR, LONRF3, LPIN1, LRRC20, LSR, LTC4S, LY9, LYST, MACC1, MAGED1, MAMDC2, MAN2A1, MAP4K1, MARVELD1, MCEMP1, MCF2L, MCOLN2, MDN1, ME1, MFSD12, MILR1, MKI67, MMP2, MRAS, MTSS1, NAPRT, NASP, NCAPG, NEIL3, NFKBIZ, NHERF2, NINL, NOL8, NPC1, NR1H3, NR2F6, NRP2, NUSAP1, NXPE4, OTULINL, PALLD, PAOX, PAPSS2, PARPBP, PDGFB, PGM2L1, PHF20L1, PHLDA3, PHTF2, PIM1, PKP4, PLAU, PLEKHO1, PLK2, PLS3, PLXDC2, PLXND1, POLQ, PPARG, PPBP, PRC1, PRKCH, PRR11, PRSS35, PSAT1, PTAFR, PTGIS, PTPRA, PTPRS, RAB27A, RAD51, RANBP10, RASA4, RASGEF1A, RASGEF1B, RELL1, REM1, RILPL2, RIN2, ROBO2, ROCK2, RORA, RRAGD, RUFY3, RYR1, S100A8, SAMD4A, SELP, SEMA3C, SEMA6D, SERPINB2, SLC16A10, SLC25A25, SLC26A11, SLC29A1, SLC36A2, SLC38A6, SLC9A4, SLFN12, SLPI, SMC2, SMC4, SMIM3, SNX25, SNX27, SNX30, SNX7, SOCS3, SPP1, ST6GAL1, STAC2, SULF2, TCF7L2, TENM4, TFRC, TGM1, THBS1, TIMP3, TMC3, TMC8, TMSB10, TNS1, TNS3, TOP2A, TPST1, TPX2, TRAF3IP2, TRIM36, TRIM59, TSPAN13, UBE2C, VAT1, VCAN, WWP1, ZBTB18, ZC3H12D, ZFP36L1, ZMIZ1

Column: 41598_2019_48741_MOESM2_ESM.xlsx-i_Microarray_SerpinB2_KO_DEGs-Gene_ID
Caption: Table S1
Genes (240): ACOT7, ACP2, ACP3, AFMID, ALG10B, ANKRD54, APOC2, ARHGEF2, ARL4C, ATP5F1E, ATP5PF, AZI2, B3GNT9, B4GALT5, BCL2, BEST1, BMP1, BTC, CAMK1, CCDC125, CCDC88C, CCL3, CCND2, CD163, CD226, CD38, CD44, CD52, CDC34, CDC6, CEACAM1, CHAF1B, CHD1, CPEB4, CRIP2, CTDSPL2, DAGLA, DCLRE1C, DDX10, DDX23, DNASE2, DND1, ECHDC1, EIF4E, EML1, EMP1, ENTPD2, ERN1, ESPN, EXO5, F13A1, FAM131A, FAM135A, FAM171A1, FAM3B, FBXW4, FGL1, FGL2, FNDC7, FOLR2, FPGS, FRMD8, FXR2, FXYD2, GADD45G, GALE, GALNS, GARNL3, GAS6, GBF1, GBP1, GCNT1, GIN1, GIP, GNAS, GNG2, GOLGA2, GPR35, GRK5, H4C3, HAGHL, HOXB7, HOXC6, HPGD, HTR2A, ICE2, IGFBP4, IL27RA, IL7, INPP5K, INSIG2, INSR, IRF1, IRGM, ITCH, JAML, JUN, KCNN4, KLHL12, KNTC1, KRT15, LCN2, LCN8, LCP2, LGALS1, LGTN, LMNA, LRP4, LRPPRC, LRRC45, LRRC49, LRRC56, LYVE1, MACROD2, MAP2K1, MAPK3, MAPK8, MBIP, MCAT, MEF2C, MEPCE, MICU2, MID1, MRTFA, MSL2, MTG1, MYL4, MYO6, NFIC, NIT1, NLN, NOBOX, NOL11, NSD1, NSMAF, NSUN6, NUDT7, OGFOD2, OPHN1, ORM2, P2RX7, PAM, PBX1, PCF11, PDE3A, PFKM, PHYKPL, PIGB, PIGK, PIGY, PIK3CB, PITRM1, PLEKHA6, PLPP1, PNMA1, PNPLA2, POGLUT2, POLK, POLR3B, PPA2, PPP1R12C, PPP2R5B, PTCRA, PUS10, RABL2A, RAD23A, RAD23B, RAI14, RARA, RARG, RASD2, RBM39, RBMY1A1, RCN3, RHBDL2, RIMS3, RNASEH2C, RNF144A, RNF216, RO60, RPRM, RPS6KA5, RUFY3, S100A4, S100A6, SAA1, SAMHD1, SAT2, SEC16B, SELENOP, SERPINB10, SERPINB2, SGSH, SHF, SIRT5, SKP2, SLC12A2, SLC25A15, SMARCD3, SMC5, SOBP, SRGAP3, ST14, STK25, STXBP1, TACC1, TERF2, TES, TEX10, THAP4, TJP1, TLR1, TM9SF2, TM9SF3, TMED9, TMPO, TPGS1, TPK1, TPPP, TRAF2, TRAFD1, TREM2, TRPM4, TUBA1A, TUT7, UBALD2, UBTD2, UCP1, UGT3A1, UPP1, USP38, USP6NL, USP9X, WARS2, WNT4, YBX1, ZBTB41, ZFP91, ZKSCAN3, ZMIZ1
